Paper: PMC2556690
Gene lists read by software from the paper's tables and supplementary files (Rummagene). Names were converted to human gene symbols, whatever the organism studied; row order is not kept.

Column: 1756-0500-1-80.nxml--Symbol
Caption: the list for "true" DE genes. Out of this first list, we randomly selected 2**4**  Comparison of MAIA and GP spot filtering approaches on a set of 24 selected genes confirmed by RT-PCR or qRT-PCRKLF5TJP3KRT12BSPRYCORO1ASTAP2_HUMANPPP1R16AKRT18STMN3TRIB3CLDN3TXNIPMSX1GULP1DUSP2ID3THBDHS6ST2TGFBIS100A10SERPINH1SNAI2COL5A1ANXA2
Genes (22): TGFBI PPP1R16A TXNIP THBD STMN3 COL5A1 BSPRY SERPINH1 CLDN3 ID3 KLF5 KRT12 DUSP2 SNAI2 KRT18 TJP3 TRIB3 ANXA2 CORO1A MSX1 GULP1 HS6ST2
